Paper: PMC12855464
Source: Rummagene, which extracts columns of genes from supplementary tables. Genes are given as human symbols even where the study used another organism, and not in the table's order.

Column: fnmol-18-1671331.nxml-Table_1-Gene
Genes (10): GABRB1, GABRD, GABRA1, GABRB2, GABRB3, GABRE, GABRA5, GABRG3, GABRA4, GABRG2
